Paper: PMC6415318
Source: Rummagene, which extracts columns of genes from supplementary tables. Genes are given as human symbols even where the study used another organism, and not in the table's order.

Column: BMRI2019-4805926.nxml--Gene
Caption: method. Each sample was repeatedly tested three times. The primer sequences were listed in **Table 2**  The primer sequences for real-time PCRHMGCRSREBP-2LDLRACAT-2CYP7A1GAPDH
Genes (6): CYP7A1 GAPDH HMGCR LDLR SOAT2 SREBF2
